Source: Rummagene, which extracts columns of genes from supplementary tables. Genes are given as human symbols even where the study used another organism, and not in the table's order.

Genes (1740): MKKS ATP5MC3 CCNB1 PPFIBP2 ZNF93 CALM1 WIPF3 SELENOK ENOX1 REEP6 OLFML2A PECAM1 NOL3 NIT2 NDST1 C16orf95 FYB1 PWWP2B WFDC2 CDCA2 MAF C12orf75 NMNAT2 HCAR1 DLG3 VEGFA CLIC3 SYT5 NREP SDSL CYP4F11 TMEM117 LCK MGMT DAPP1 BEAN1 SEMA7A ASB9 C1R MAJIN PLVAP GAS6 OTUB2 FGA SCD FGFR4 SPTB SEMA3E PBK HPGD CFAP263 KCNQ2 CCL5 SLC25A45 TMEM141 MRPL12 PMVK PRTN3 KICS2 AP1S3 RIMS3 CORO2A DSG2 ST6GAL2 PRXL2A AHNAK2 ARSI PTGES2 SDC1 NR6A1 PRRG2 TMOD4 WSB1 CAMK2N2 HOMER2 TRIM9 XRCC2 NT5DC4 ATP6V0D2 PRR11 RTN4RL2 CEP85 TTC22 TMEM184A FAM167A RLN2 FRRS1 IGSF1 VWF PIEZO2 HSD17B3 HAS3 PPL LMCD1 TRIM55 MYBL1 ANXA13 ALDH1A1 MUC5AC PITX1 DMRT1 SDK2 KIT MAL2 THEM6 PTGES KRT6A ACY1 DSC2 INSL3 PDE4D MT2A FBXO32 GSTO2 PSD4 ERG28 BASP1 APOC1 DEF6 MYEOV BBS4 TMEM97 ERP27 SYNE4 COX11 F2 NUDT7 GIP CDKN2A VAV3 LRRCC1 SLC16A12 POPDC3 SPARC UGDH CHPF ZNF521 S100A9 NKX2-8 TAF1A CABYR SLC25A23 ZNF556 OBSCN DNAH2 FOXL2 PAG1 UCN2 SACK1F ANKEF1 NEBL BIRC5 CDC50B LIPA CGB2 SQOR SYT17 EXOSC5 GRB7 ABTB2 ARAP2 ZNF737 CLPSL2 FDFT1 AP3M2 STON2 ORC6 PCYOX1 DDIT3 SLC25A10 SERP1 PCBD1 KRTAP2-3 PHACTR3 RNF113B AGPAT2 SPR DTX4 LXN LAMB3 TSPAN13 TXNDC17 COL1A1 C11orf86 CLMB SCAND3 FAM110A CCNO CLDN1 GALNT3 CHST6 KIF23 EIF1B ATG9B PLPP3 NLGN4Y MPP3 SLC43A3 SMC1B SPINT2 TCN1 ADGRD1 UQCRFS1 CLCF1 RNF114 TMC4 SERPINB1 TMEM61 AP1M2 ZNF485 MRPL46 GLDC MANF MBP HSD17B6 CAPN8 ERICH5 ANO9 S100A8 HYOU1 RITA1 AKR1C1 DEPP1 ERVV-2 SAC3D1 CST3 SPATA17 PPM1N UPP1 SUSD3 ZNF431 ADGRL4 LAD1 LAMA3 PTPRE KDELR3 F3 SYCP2 GLIS3 TRIM6 DCHS1 TIMCC TIAM1 SYT12 CT45A3 SHROOM4 FCMR HPN OAZ2 CRABP2 ADRB2 S100A14 RBP4 P4HTM PNP FOXQ1 PCDHA10 IL33 PPM1H INSL4 CYTH3 KRT81 RCCD1 DNAJB9 PELI3 CIMAP1B NME1 CFAP96 CCDC68 B3GNT4 GRIP1 FOXL1 FGF13 CYC1 BRI3BP CXCL5 CPNE5 TASP1 UCHL5 ZNF714 CDKL2 CD79A FLT4 SMIM15 ZNF626 AFAP1L2 TM4SF19 IQCH EFNA5 IRF6 TTC39C ARL14 IL24 CD68 TGFB1I1 CCDC144A STEAP3 CDK1 KIAA0319 ARHGAP11B SMPX CDKN2D INHA PHGDH TRNP1 ABHD11 AGT SDS CGB8 ANK3 JDP2 MARCKSL1 SYCP2L EGFR SLC7A7 TMEM255B ADCK2 SERPINA5 GRAMD2B MYO7A EBP ZNF43 USH1C TNFSF10 RAB25 L1CAM GPAT3 PATJ SAT1 GREB1L ARK2C SH2D4A MT1M CGB1 TRAPPC6A PRSS16 FCHO1 ADISSP PRSS8 OAS1 MSRB2 SPHK1 PALMD GPRIN2 PRAM1 S100P TLCD1 RAP1GAP2 LDHC GPC6 C6orf132 PLA2G2C IGSF3 IL31RA IFITM1 ITM2C IRF5 TSPAN15 IGSF9 LRRC46 KCNN3 SELENBP1 TTC12 FAR2 RASSF9 ROBO1 CABP4 TPD52L1 IGFBP6 SNTB1 APOBEC3G BOP1 G0S2 EPHB3 RGS5 TFAP2A LGALS3 RBMS3 BMPR1A NGEF CFAP70 MGST1 SLC35A4 RAB19 TNFAIP2 IFI27 ANTKMT LAMC2 TRPV3 GPX3 CACNG4 TMC5 RAB17 PRRC1 STEAP1 TUFT1 JAK3 MSMO1 APOBEC3C SACK1A TMEM38B PAK1 AGR2 PIP5KL1 KPNA7 LMO2 PTK2B ZBED2 RNF223 DENND11 LDLR CD276 WFDC10B TFF1 CEACAM6 LAMB1 CRISPLD2 LYPD5 JRK SYK PKM IL1RAP AKAP6 CD74 HLA-DMA IPO4 C3 NOSTRIN RCAN3 APOL6 CERK ARHGEF39 TDRD9 SH2D3A RTN4R SMPDL3B C2orf15 IAH1 BCAS4 MIX23 SPRY1 PEG10 SLC52A3 PPARG PBX4 CLDN23 OSTC SLITRK6 ADGRF1 TMPRSS11E STRIP2 ZNF350 CNFN ZNF727 ELMO3 SLC6A14 C19orf18 ADK SEMA3C BLACAT1 DKK1 BATF3 PLEKHF1 C1QBP CSGALNACT1 PALD1 ROPN1L SPX ATP8B1 SYT7 PPP1R14A CLDN9 ZNF134 LARGE2 TPX2 POF1B DNER SMIM22 TXN ADAMTS15 DBI MMAB ZNF415 SPRR3 ODAD4 POP4 COL1A2 ZNF135 MB CYB561D2 CPM TRIM31 RSAD2 RTN4RL1 ETFB CYYR1 MST1R HSPA5 SPOCK2 PET117 MCF2L NTRK3 CYSRT1 PC MAPT FBXL19 NKAIN4 CENPN NUPR1 ZNF582 GPRC5C FGF1 KLF5 LYPD3 TSPAN1 TMEM45B C1orf56 SLC16A14 RIPK4 PRSS21 ACSS2 ARHGEF16 ATP10A C3orf52 RASSF5 PROCA1 GSTA1 SLPI RAB20 SYTL1 ZNF221 INSR POLR3H HDAC11 STEAP2 VGF DUSP10 IL11 MAP1S EEF1A2 FERMT1 RAB27B L2HGDH DLL3 CDK20 UNC13D SOWAHC STMN1 ZNF257 GPX2 C7orf57 MTCL3 GIMAP8 HJURP RNF144A TP63 MAST1 TTC9B GMNN CAPN12 LDOC1 ZNF724 PDIA4 WNT7B SCNN1A JSRP1 MAFF CHST4 GSTZ1 RPL39L ZNF404 SERPINB7 SH3GLB2 PAXIP1 ZNF549 PLEKHS1 PPP1R1C MGP FMO5 XKR9 GRTP1 CLDN10 ELK3 NSDHL LPCAT2 ZNF808 RAD51C LRRC36 PLXNC1 GNA15 DHDH ADORA2B SESN3 SULT2B1 ZMYND10 TGFA MR1 POLE4 UNC5B PARD3 PRIM1 GRHPR FGB TP53I3 PAX7 PPP1R14C AKR1B1 ADAMTS4 PREX1 STK32A TMEM14A MYO5B CLEC14A CCDC88B COBL ZNF665 PON2 ACSL5 FAM241B CCN2 HAS2 RGS6 SNX10 MUC16 CBR1 COL4A1 TOP2A CEP55 IRS1 BAIAP2L1 IFI44L AK8 PKIG DNAAF19 EFNA1 HELLS ZNF616 TIMM22 HNF1B TM4SF4 PCED1B RNASE1 PCDHA1 SPECC1 IL1B RPP25L CCDC73 TES ZNF841 IL12B CAVIN2 PRDM1 OLFM1 RRM2 PCOLCE2 LBP C6orf52 ZNF439 PRC1 ZNF560 ITGA2 PSMB9 PRPH USP43 PLCXD1 SIX1 MAOA PRR15L MNS1 COA3 SYBU CD70 GMFG WWC1 C1QL1 ZNF107 EPSTI1 COL18A1 RAB11FIP1 ECH1 SUCLG1 ZCCHC7 PROM2 RNF32 VDR LDB2 OVOL2 ARHGEF33 MUC5B TRIB1 UST GPNMB UXS1 LLGL2 FADS1 NAV2 ASPM TBX18 MMD LEMD1 CAP2 DISC1 PPM1F ALG10 SSR3 ARL15 NUSAP1 PRR15 ZNF675 KRT7 CLDN12 LGSN GLRX IFI30 IL1RAPL1 ZNF548 CATSPERT LIMD2 C5orf63 DDR1 NECTIN4 MRPL58 GALNT18 SYNGR3 CHI3L1 GEM IGF1 TMEM106C ZNF493 SLC13A3 ATIC RNF212 ZNF558 ZNF763 UCP2 ARSL ZNF883 ADGRF5 GIMAP4 FBP1 PDE9A ZNF550 PTGR1 HYAL2 CASP9 RHCG FNDC3B VSTM2L TNFAIP8 SLAMF9 CDC14B INAVA TTC32 RAB3C ZNF530 MACROH2A2 TNFRSF21 ZNF92 KCTD11 TMT1B PTGDS BTBD3 TMEM161A ZIC2 ZNF138 IMPA2 RNLS KAZALD1 ZNF610 SLAMF7 PTP4A3 CLTCL1 TPPP3 GPRC5A PCDHA6 EPHX3 MAP7 KIF6 COQ9 ZNF563 HHIPL2 PCLO ZNF888 LGALS3BP ZNF667 LRRC75A PMEPA1 THOP1 PCOLCE GPER1 POSTN SFN RASSF6 DNAH5 NLRP2 NEO1 CDCA7 HTRA1 GAL3ST1 ID1 KRT18 SYCE2 SDR16C5 MRPS12 MEIS3 LPAR6 VASN DBNDD2 FBXO2 SIX5 EBF1 ADAMTSL5 PDE1C ABCA7 PKDCC CRIP1 LACTB2 RDH5 EPHA1 SOD3 NSUN5 CRYBG2 MAP7D2 TP73 SHROOM2 LGALS9 HMBS ODAPH SLC24A4 ACP5 PTPRR SIPA1L1 DRC10 PDCD2L HSD17B8 GPR39 GCNT3 FHOD3 PLIN2 ACKR3 PSG3 CAVIN3 RIBC2 PRKCZ PRKCA OAS2 KLHL35 HOMER3 MS4A6A RDH13 PTK6 FXYD2 METRN CFD SP140 FAM81A PLCD3 SMKR1 UBASH3B ROS1 PRAME DGKG C1orf116 GRK3 NOTCH3 SLC39A11 ABO SHANK2 ADGRF4 HGD GJA1 EDIL3 WWTR1 CDCP1 SETBP1 EMP2 CATSPER1 DHRS2 RPSA2 HMGB3 SRPRA ALDH3B1 CMTM4 CEBPD LPAR5 RADIL PNPO KDELR2 MEST NDRG1 DNM3 RUNX1T1 ZNF208 EN2 KRT19 RFLNB TFPT FABP6 AK7 CASP8 TNFRSF18 MCRIP2 NID1 TK1 G6PD CD40 DEGS2 ESYT2 GALK1 TRPV2 MAP9 SNAI2 COLGALT1 RIPOR2 TSTD1 GALNT12 SPINK1 PRDM8 ZYG11A LIF IFITM10 LRRC8E POLD2 ZNF497 TECR RPA3 ZNF699 COMTD1 SOX9 TEAD3 SERPINA3 C5AR1 LIPH MYH14 ASNS ZNF416 IFIT3 SNAPC5 CYBA GIMAP6 ST14 ATP2C2 GAD1 ANKRD22 TCF15 WDR72 ERRFI1 ZNF680 VCAN PCDH17 UQCC3 COXFA4L3 SLC45A4 PGS1 ACACB TCF4 IFI44 P2RY6 CISD3 KRTCAP3 ST6GALNAC2 LTC4S PARP9 DIPK1B TRIM29 MECOM LSR EPHX1 MSL3 TRMT61A AQP1 EXO1 ATP1B1 ZNF584 CTNNB1 LPAR2 VASH1 FLT1 GIMAP7 HIBADH ZFP36 DSP CHCHD10 DGKD XAGE1B PSG9 LIMS2 UPK1A PREX2 ADAMTSL1 ELOVL6 SLC16A9 ELAVL2 SLC44A3 METTL27 MBOAT1 CCDC34 TINCR MTERF1 ZNF486 CDH16 SH3KBP1 TM4SF20 LRMDA TC2N FLAD1 GOLT1B TMPRSS9 ELFN2 JPH1 CYP1B1 GINS2 PXMP4 CKMT1A HSP90B1 GATM TRIM61 STC1 ZNF468 GPAA1 ANKRD29 ADGRE5 ESRP2 ZNF432 RAP1GAP TSHZ2 SDF2L1 TMEM204 SFMBT1 PTGR2 AK4 FAT1 TRIO HOOK1 DLGAP5 NOX5 CCNY GRB10 RBP1 ZNF287 DUS4L MESP1 SMUG1 OBSL1 TRPM8 MUC20 UBALD2 WFDC3 GPATCH4 SLC2A5 APOH ANXA4 TM4SF5 ARHGAP40 ZSCAN22 SYCE3 CCBE1 PDZK1IP1 TFAP2C COX6B2 IFIT1 SLCO1B3 TMPRSS11A RARG CHCHD4 TTYH1 B3GNT3 PLPP2 SULT1C4 APCDD1L ALDH3A1 CALCRL CT83 LRP4 CELSR1 TRIM54 LETM2 SCRN1 MIMS2 LMAN1 HDDC3 ALOX12B KIFC3 NOX4 CRB3 GXYLT2 ASS1 CSF2 ASIC3 F8A1 IRX3 ANLN KCTD12 BICDL1 RASSF7 NT5C EEPD1 GNG2 NALCN EPS8L2 SEMA6A UBXN10 APOBEC3B SSC4D OSGIN1 SCEL ENTPD1 KCNK6 INKA1 TAF1D HLA-F CYP4F3 VAV1 IL7R ACAP1 AVPI1 RAMP1 SPSB3 PTPRH ZSCAN18 UBE2S PAEP ERLN SGPP2 MFAP2 AIM2 VWA1 SLC51B MYH16 TLCD4 SDHAF3 MYOT EPB41L4B PLEKHG3 FSTL3 TRIM7 ADAMTS1 PTER DACH1 SLC14A1 BIK ACAT2 DNAJC22 PTP4A1 MMP7 AURKC HAGHL CCL26 ZIK1 CYP51A1 ARL14EPL PCSK1N SDHC GARIN5A RAB7B AP1G2 SH3RF2 ZNF816 TIMP4 CD24 LOC400499 FUT3 SLC37A2 MAPK8IP2 GYS1 ADPRHL1 CHMP4C ID3 LAMA4 TOM1L1 SEC14L2 SEMA4B HDDC2 GSKIP NR0B1 DHCR24 TSACC GPR87 PTPN6 SLC67A1 TUBA4A ZNF681 LPIN3 SOX17 VPREB3 EREG TFCP2L1 ZNF578 MMRN1 TNNT1 IGFBP7 ITGB2 GIMAP1 CTSH KDR FXYD6 HSPA13 BHLHE41 CA12 RBKS C2orf72 ACOXL CCL28 HSPG2 TNS4 CDH1 SLFN13 DNAAF3 IGFBP3 FMN1 KIF20B ZC2HC1C IDH1 CYP24A1 KCNS3 CAMSAP3 NAXE CDKN2B MAPK13 AKR1B10 CELSR3 FABP5 RSPO3 CCDC74A SUN3 CBLC ARHGAP6 FDPS MCM8 CKB FANK1 PDZD11 UGT8 SHD ARG2 EPDR1 PCYT2 IFIT2 RAB11FIP4 CST6 HSF4 NUDT1 KIF25 PLAU FTCDNL1 HYDIN SELENON LBH TMEM238 MITF MMP2 KLHDC9 EHF ATF7IP DCBLD2 ANGPT2 TESC TMEM53 ARHGAP45 ZNF22 ZNF845 FGFBP1 DMKN AKR1B15 NNMT DVL2 CPLX1 ANGPTL4 SLC4A3 HERC5 SPP1 ATP1A2 TRIM36 LGALS4 ARHGAP26 CRYBB1 ARHGEF7 A2M FMNL2 MT1A PGD TMEM92 AURKA KCNK5 ZNF618 FCGR2A LYPLA2 MTHFD2 CENPF HECW1 FAAH TOX3 CCDC171 ACTR3C RIMS2 ISG15 NOTCH4 CHSY3 CLSTN3 ZNF525 SRXN1 TNNI3 MKI67 CP CFAP54 PKIB MRPS26 FHDC1 ARHGEF35 ZNF433 LHX1 VTCN1 TNFSF9 MRPS27 SEMA3A ZNF846 ZNF600 ZNF273 RASGEF1A EEIG1 P3H2 CKMT1B GIPR PCDHB2 COA4 CTSV ETV5 FHIP1A RNASE4 SPIRE2 MLPH TMEM158 BAG2 NHS HOXC9 FILIP1 GBE1 ERICH2 MRPS7 ANAPC15 ZNF365 ZNF880 ONECUT2 FPR1 RASGRP3 SLC39A4 SARS2 PRSS22 PARP8 ALDH3B2 MPP7 EPHA10 C1orf53 ATP6V1E2 CYB5A SOX4 KRT86 CD93 CLDN4 SERPINB5 RUBCNL CXCL8 IL1RN INPP5D RASEF WNT9A HORMAD1 MT1X AKR1C3 PCDHB16 SH3BP1 RAMP2 ELF3 GBP5 TMEM182 HS6ST2 GAREM1 TMEM265 NEK11 ANKRD37 BOLA3 ZNF331 SACK1H PADI1 GGT1 LTBP3 TTC9 C19orf73 ZNF114 KCNQ5 IGFBP1 GLA NQO1 PRRT3 POP5 NECAB3 ARTN ACOT4 RAB6B GPC5 ADAMTS5 AOC2 C19orf33 ASPHD1 TENM4 EFNB2 SLC7A5 UPK1B ACP6 SORBS1 GDF15 ZNF726 ZNF528 MOK SPINT1 AOAH DIRAS1 ARAP3 EXPH5 AKR1C2 ZNF488 MEF2C ARHGEF10L HKDC1 MUC1 SDC4 PITPNM3 OVOL1 MT1F NTN1 CCNB2 CTHRC1 NFIL3 CDK14 F12 CLDN7 MYRF GRHL2 CHML IQANK1 SEPTIN6 ARHGEF5 APOE POLR1G CAMK2N1 CILP2 CSF1R RGCC PTPN3 BCAT2 SVEP1 ITPRIPL2 L3MBTL3 PTTG1 GOLGA7B ZNF57 THNSL2 RRS1 PLCG2 ARHGEF9 PRCP LHPP FIBCD1 ZNF676 CFAP53 NUDT8 S100A4 RHOJ LRRC34 IL36RN CFAP45 EPCAM NUDT4 PFKFB4 SLCO2A1 PFDN6 ACVRL1 MTHFS ENDOG ZNF813 TBC1D10A BDKRB2 PCDH12 RAET1L TESMIN ESRP1 PIGX FXYD3 C1orf54 ENTPD2 RDM1 SFXN4 F2R ABCB8 CCND1 MT1E DHCR7 CENPH IQGAP2 QPRT PECR BLVRB ZNF385A HSH2D TPD52 PROS1 KRT8 ZNF100 SQLE GJB7 PODXL2 STRA6 BSPRY CYP3A5 POLD4 SLC35F3 CLDN3 CA9 ZNF256 COL7A1 FLVCR2 MYB NCF2 PLS1 GARIN4 CIDEC DEFB1 CDK5 RHOF GJB3 CDKN3 MANEAL PLEKHH1 TCF7 SEMA5A RGL3 ABCC3 TSPAN18 PTPRN MYLK LMTK3 NUP210 ADGRV1 ELOVL7 CGN SYNGR1 RNF157 QNG1 PGCKA1 PLXND1 OASL ZNF701 KRT15 RHOV GABRB3 MFNG ZNF878 ALDH3A2 ACOX2 TLR5 CDC42BPG ATP5MC1 TNK1 MLXIPL APOL4 PPP2R2C CFB ZBTB20 TXNIP HLA-DRA THG1L XAF1 FRK GPR132 TM7SF2 GRHL1 ZFR2 NR1H4 FRMD4B SAA1 ERBB3 TGFBI CDA CDK18 SCNN1B LRG1 DENND2D MGST3 CALB2 PHKA1 ARHGDIB PLCL1 PAQR5 ZNF85 CXCR4 EMB GOLT1A MUC12 PRDX2 PLCB1 HEMK2 RNF43 DNAH11 MARVELD3 ZP3 TP53I11 PNMA2 A1BG PRRG4 STMN3 SSH3 HYAL1 RCC2 CDH3 P2RX5 MOCOS ATP2B2 TNC KLC3 RIMKLB HECW2 FGD3 FGL1 INA SPAG4 AMPD3 NTS MRPL28 FUT2 ZNF506 FAM167B MATCAP2 PLEK2 HSF2BP RGS3 SEMA3B IFI6 ZNF90 PTPRS AREG STK32C PARD6B EPS8L1 PCLAF ATAD2 KDF1 CDS1 CENPE KIAA1217 ZCWPW1 PPIF SLC27A5 BCAM PDLIM4 MET ATP8B3 B3GNT7 EFHC2 NKX2-1 SULT1C2 TTC39A ANKRD18A HAVCR1 LRRC32 DOCK4 CNKSR1 MIEN1 FBXO16 MISP CCN5 FOS SATB2 ALDOC MSMP SNORC DIPK2B ZNF682 KYNU HDHD3 ANKRD33 PON3 SOX18 OPN3 RUNX2 RBM47 MPI TMEM37 CPNE7 ITGB6 ZNF429 PKP3 GNG11 S100A2 DMBX1 NUCB2 WDR4 CPLX2 ZNF418 TMEM116 ZNF165 KCNN4 CARD8 C1orf210 ROR1 RAET1G TGFB1 SORL1 SERPINA1 ANG B4GALNT1 FGG B4GALNT3 TIMM50 FAM178B ARHGAP18 MVK AQP3 ARL8A DLL4 CST1 HDAC7 NANOS1 UBE2T FN1 HSD3B7 EVPL SRGAP3 STAMBPL1 IGFBP5 MAP3K9 PIP4K2C SEPTIN1 IL18 NBPF3 FOXA2 CX3CL1 TFR2 ABCG2 HMGCS1 ENTPD3
Column: 13046_2025_3576_MOESM3_ESM.xls-H1975_vs_all_MCTS_EC-Genes

Genes (756): PLCB2 TMEM168 DUSP14 SEC61G NCS1 DTD1 LNP1 IRS1 SSR1 SKA1 DDX60 NETO2 RAN POLE3 S100A4 TMCO1 CXADR CDC45 ITGA10 CD5L RBM43 PXDC1 XTBD1 ZNF367 DPP3 PTMA ZNF493 ADAMTS9 SAPCD2 CAPZB HNRNPA3 WDR76 ACP1 EHD1 B9D1 SLC2A3 NUDT15 SELENOT SMC4 HEATR4 PLEKHG3 H3C15 HBG2 LECT2 SKP1 LRPAP1 CXCL11 PGPEP1 EPSTI1 LYPD1 TPCN1 TNFSF10 TACC2 USP26 SVIL CRELD2 RDM1 H2AZ2 ECHS1 SLC46A3 ZNF155 PTGES3 HNRNPAB NRG1 DYNC2LI1 OASL MAPRE2 UBB XRCC6 TXNL4A CDK1 TMEM140 ANKRD10 SMC1A AFMID H4C13 TXNRD3 ZBTB20 OAS2 CACYBP HPRT1 EFHD2 PCSK9 LSM5 COL6A3 SETBP1 POLQ SLC39A8 PARP8 CDC42 XXYLT1 TOMM5 PRKAA2 COL4A5 PUF60 CEBPD CSRP1 UBE2I TSPAN7 H2AC6 NEFH GPAM IER3IP1 MLF2 TM4SF19 PRR11 DSP ZNF83 OSMR HNF1A NDUFC1 NUS1 ZNF783 CCNB1 HAAO GPR4 CCNA2 PDAP1 UQCRC1 COX6C PRX CXCL10 ZHX3 ASMT FKBP6 LMNB1 PCDHGB2 PCNA C1orf21 DISC1 SH3BGRL3 CKAP2 IFIT3 ZWINT CAMK2D DEPDC1 GINS1 UBD TPX2 CALR LCA5L PARP9 PTMS MLLT11 HNRNPA2B1 TK2 H2AZ1 DSG2 SYNCRIP HNRNPM TRAF5 ZNF208 H2AC13 SGCB TNFSF18 RAB1B H4C11 NDUFB7 SNRPB DDX1 PAN2 CLSPN NUAK2 CDNF RBBP7 L1CAM CAV1 GATAD1 PROX1 TACC3 H3C6 TNC ACSM3 PRND PLEKHH2 CDK16 APLN GTSE1 GOLGA8J LMNB2 H2BC13 ATP5F1C H4C6 FMNL1 ZBTB37 ARHGDIA TMEM222 GTF3C1 H2BC17 ZYX IFI30 ENAM KRABD1 FANCI UBE2N NME1 EDF1 CLCN4 SLC5A4 HNRNPL CTSC PRDX4 ZSCAN21 H4C4 H3C1 UHRF1 CDK2AP1 ANKRD54 ATG16L2 PSMA7 RALGAPA2 FLNB STAP2 SATB2 CYP51A1 MEX3D EIF1AX UQCR10 SLC25A36 TNFSF13B TRAM2 PRUNE2 CHMP4B GDF6 PSMB6 SOX9 PPM1K CDH5 H2BC5 SPTBN5 H3C12 MOBP MRNIP LGALS1 NCAPH EIF4G2 MGARP H3C7 TCF19 OR52H1 HMGN2 TOM1L1 FASN SLC2A5 GNG12 APBB1IP RANBP1 DHX58 FGL2 SNRPD3 TNFRSF6B ATP5MG SOHLH2 LYRM9 BMP6 IFIT2 YWHAE TWF2 H2AC19 RELB KIFC1 TMED2 H2AC16 LTBP2 GXYLT1 HLA-F DLL1 ACAD11 POLN EIF5A BEAN1 ALS2CL H2BC21 PSMC1 H1-2 GBP2 USP49 NCAPG IGDCC4 TSR3 HLA-E ABCG1 IFIT1 WNT5A ACKR3 NDUFA12 AGAP5 NDUFAB1 CDK15 SPSB1 YWHAQ CASP10 TRMT10A TMPO ANXA5 DHFR PRICKLE3 ENG GALNT14 H2BC9 ZNF782 GEM RRM1 MPZL2 CMPK2 PFN1 TRA2B H2AC15 B3GALT4 TXNDC5 NUSAP1 CCDC191 PTPN6 TARS1 WDR27 HHIP GINS4 ZNF284 TIMM23 NF2 ENPP4 FAM20A HOXA9 HYAL2 SH3PXD2A XAF1 CAPNS1 TK1 CATSPERB RABL3 CFI OFD1 S1PR3 TRIM25 ANKRD37 ALG1L2 ACTB LAMP1 PDE5A GAPDH MCTP2 CDH26 SLC4A8 SMIM10L1 C8orf44-SGK3 ENO1 FNDC5 SNRPA LCP1 CCDC169 SLC25A28 LASP1 ZBTB25 LBHD1 ACAA2 ANGPTL2 SERF2 IFI44L H1-3 CTSZ TESK2 BTBD10 TBC1D15 GLCE KISS1 SRSF1 CCNF CBX5 ARF4 SLC25A10 ZNF397 ADGRB2 PRIM1 RPS6KL1 POGLUT3 PEA15 FAM171A1 LSAMP TTBK2 PFDN1 H4C8 NFKB2 AOX1 ALDOA SPAG5 CCT7 HERC6 PPP1CA CNKSR3 TYMS ANKDD1A DDX60L CFB H4C2 ALPK1 F3 H2AC20 SFN H3C3 SIGMAR1 RAD51AP1 HMGB1 APEX2 YIPF1 ZNF442 SNRPD2 RPH3AL ZBTB7C TLE5 UCK2 STAT2 STRIP2 STAMBPL1 TMX4 MED31 ORC1 PARP14 TLDC2 BTN3A1 PLA2G4C SLCO1B3 MCM6 LYL1 SFMBT2 FAHD2B H2BC1 CTNNAL1 SMS HDAC2 LDHA TUBG2 NDUFA6 ANKRD29 ERICH6B BRCA1 XAGE1B TUBB4B CDCP1 CCT3 TIMM21 MAGED1 FOXM1 SRP9 RBM3 H2AC21 ITGB4 H2AC17 SLC39A11 MYL12B TPM3 RNF121 LYST F2R KIAA1549L STMN1 FMN1 CDCA3 HNRNPA1 APOL6 GGH TAF1 SMAD9 UCHL1 TTC39A CDH2 H3C14 CENPK TEX261 ESCO2 H2AC8 HSPE1 CSK PLSCR1 P4HB IFT43 VKORC1L1 H1-1 KIF27 TTLL3 CYRIA H2AC4 BTN3A3 SLC14A1 RGS4 CCN2 SCARB1 KNSTRN PSMB2 ARHGEF5 UBE2T IFIT5 H2AX RSU1 PIM3 IRAK4 EIF4EBP1 KLF9 PGRMC1 CSE1L MRPL47 GABRP MPZL1 ARL6IP1 BOLA1 VCP PGAM1 IFT172 TAGLN2 DHCR24 NPM1 CDC25B RAPGEF5 BCAR1 EHD4 REL GLIS3 ARPC1A ZNF7 OAZ1 ARHGDIB VCL GSTP1 RPL35 PABPC1L ABRACL CALM3 TRIM73 RNF213 SSH1 HAS2 SPOCK1 TMEM63A MX1 LYVE1 HMGN5 TNFRSF10D PPP2CA ADRM1 CSF1 MRPL1 TUBA1A ANXA2 CD81 C4orf46 NDUFB10 H2BC12L UBE2L3 DEPDC1B ADAMTSL4 PAICS H2AC12 COPS9 PPARA ZNF227 SLC25A15 EIF4G1 NPIPB8 DBF4 PRKAR2A APOL4 LRRC59 CRIP2 NOSTRIN H1-5 KHSRP KCNN4 DGKE ZMAT1 TXNDC17 SLC12A6 TRAIP IRF9 COXFA4 NHLRC3 HLA-B ADAMTS1 TSPYL2 SACK1D CENPW TRIM59 CENPA SFRP1 FBXO5 GLDC GNB3 NT5DC2 DTX3L SAP30BP SCN9A H3C4 MAK GALNT3 MGAT2 MANBA THOP1 SMARCA4 TIMM8B PARP1 APOL1 BIRC3 SLC7A6OS ZNF441 POLR2E ESAM MYBL2 H4C14 HMGB2 NDUFC2 KRT80 ANXA1 YBX1 SLC29A1 SLC11A1 PSMC3 H3C10 NACC1 NOVA1 SLFN5 SPDYE3 NDUFS5 CBX1 PPIB CENPN APOL3 CYCS MAZ TNFAIP3 H2BC14 BCL6 ENC1 KIF11 TP53I3 CCDC144A CC2D1B IFI44 IFIH1 SLC25A29 GOLGA8B HTATSF1 H2BC11 ANXA6 HYI ZNF449 SIVA1 FADS2 TFDP1 PHPT1 SIRPB2 ACTG1 UBQLN1 TTC17 TUBB6 ICAM1 SAMD9L MARCKS AGAP6 MYL6 ZWILCH H3C8 TBC1D32 ZNF621 BPGM H2AC14 PCDHGA6 CEP55 IFI6 RRM2 SHCBP1 FEN1 HMMR TECR AURKAIP1 SPDL1 H2BC3 BTN2A1 AMT H3C2 PPIA MDM4 COMT ZNF567 PLK4 KCTD13 TAS2R4 KIF24 CFL1 TUBA1B FBXO15 DENND3 FANCA IFNGR1 RASA4 FNBP4 KRT18 H3C13 H3C11 CKS2 CHCHD2 MPHOSPH8 PRDX1 FAM114A2 ZNF619 JAK3 VCAM1 ZNF48 LTB4R2 PDGFB ASF1B TRMT10C FAM174C DCTPP1 RPS26 TXNIP LGALS3BP S100A10 CXCL2 BAD RGS5 MRPL51 KCNQ5 SLC25A27 H4C3 BET1L HHLA1 LDOC1 TUBB CLYBL LIG1 H4C1 TAP1 OAS1 PODNL1 MRPL18 ATP5PF TRIM45 REEP5 H2AC11 CDRT4 H2BC18 MCM4 PLK1 APOL2 SPC24 AOPEP CHN2 UBL5 PLET1 PSMA4 MTMR11 COPS6 NDUFB11 HCFC1R1 TPI1 H2BC12 H2AC7 TARBP1
Column: 13046_2025_3576_MOESM4_ESM.xls-MDA_MB-TECs-Feature

Genes (97): TOM1L1 SLCO1B3 IFI44L ALDH3A1 MYRF BICC1 CXCL5 KRT8 HGD FGL1 TM4SF20 CNTN1 CA12 CA4 CXCL10 INSL4 SLC22A3 TM4SF4 ANKRD30A DNAJC22 S100A4 CLEC10A AKR1C3 RBM47 PTGES CPLX2 C5 FGA LGALS9 AKR1B10 GABRB3 S100P MMP7 SELL FBXL19 IL18 AP1M2 FOXA1 FGFBP1 AGR2 C19orf33 HPGD ACKR4 CEACAM5 KRT4 TESC LYVE1 ANXA13 VCAM1 RAB27B TTC39A AKR1C2 FGG KYNU ELF3 SUSD2 SOX9 AKR1C1 UBD TNS4 PON3 GABRA5 APOH SPP1 GDF3 HLA-DMB CLDN2 C3 MUC5B SEMA3C EEPD1 FGB APOL4 MISP PRAME TMEM92 AQP1 TMT1B NTS EPSTI1 CYP4F11 CYP24A1 CRIP1 TFF1 KRT81 IFIT2 CYP2S1 CEACAM6 GPX2 CES1 MLPH ABCC3 ALDH3B1 PAPPA LCN2 VTN GCNT3
Column: 13046_2025_3576_MOESM4_ESM.xls-A549-TEC_signature-ABCC2

Genes (94): EEPD1 GJB3 S100A14 CT83 IL18 MAL2 ARL14 DHRS2 ITGB6 ZNF665 HAS2 C19orf33 SMC1B CDH1 CHMP4C RBM47 FERMT1 SYCE3 TNNT1 MB TNNI3 ESRP2 SOX9 GJB7 AIM2 SLCO2A1 SCEL PRSS8 NCF2 SLITRK6 ADGRF1 TGFBI KPNA7 TNC WFDC3 GPR132 GSTO2 CDH3 GPR87 SEMA3E ZNF676 LEMD1 MISP EPCAM MLPH SFN SH2D3A ALDH3B1 CLDN4 PROM2 DSP PRSS21 PPP1R14C LAD1 SACK1A ZNF114 ELF3 COXFA4L3 TDRD9 KRT19 EMB SERPINB5 PPARG CDC50B STK32A LAMB3 SERPINA1 CALB2 DMKN GALNT3 DAPP1 TCN1 BAIAP2L1 CRB3 CST6 ST14 ESRP1 MAP3K9 TC2N CD74 PAEP SEMA3C C1orf116 RAMP1 ZNF560 DSG2 GNA15 CRIP1 AP1M2 CSF1R PTGES SUN3 PRAME AREG
Column: 13046_2025_3576_MOESM4_ESM.xls-H1975-TEC_signature-ABCC3

Genes (26): SELL COL1A1 PAGE2 IL13RA2 CSAG3 CFI RGS16 PAGE5 MAGEA10 PTGES MAGEA6 PID1 CES1 GRIP1 SPANXB1 FPR2 AKR1C2 AKR1B10 CSAG1 MAGEA3 APOE COL6A3 MAGEA12 PAGE2B SSX1 MAGEA4
Column: 13046_2025_3576_MOESM4_ESM.xls-H1755-TEC_signature-ABCC3

Genes (52): IFIT2 LYPD1 IFIT1 DSG2 MGARP CFB TRAM2 BMP6 HLA-F SOX9 IFIT3 ENC1 VCL GNG12 APOL4 JAK3 GLCE CDH2 APOL6 TNFSF18 MX1 BCAR1 ENG EHD4 F2R PEA15 DSP LASP1 CSRP1 RDM1 MAPRE2 OASL GGH TXNIP OAS1 PARP9 IFI44L HHIP TUBB6 PDGFB FAM171A1 SLC2A3 APOL1 EPSTI1 HYI S100A4 FLNB TTC39A PXDC1 RNF213 TOM1L1 ZYX
Column: 13046_2025_3576_MOESM4_ESM.xls-metaTEC_signature-APLN

Paper: PMC12817544 (part 2 of 2)
